Source: Rummagene, which extracts columns of genes from supplementary tables. Genes are given as human symbols even where the study used another organism, and not in the table's order.

Genes (8): CD36, DDC, FFAR4, GAPDH, LGR5, TAS1R1, TAS1R2, TAS2R38
Column: v1.xml-Table_1-Genes

Paper: PMC13665549
